Paper: PMC11638537 (part 2 of 2)
Gene lists read by software from the paper's tables and supplementary files (Rummagene). Names were converted to human gene symbols, whatever the organism studied; row order is not kept.

Column: Table_2.XLSX-Sheet12-Unnamed_12
Genes (1187): CDH13, CTSO, GLRA3, BBS10, LLGL2, NAV2, DMRTA1, CACHD1, TLE1, GRIP2, ESRRB, PMP22, ETV3, NTRK2, ATP1B3, TRAF7, CXCR4, SCTR, SYNDIG1, GFRA2, S100A9, ARSA, TMEM17, AGAP6, SORCS2, CD48, IFTAP, TAPT1, COMP, KCNB2, ACVR2A, CLVS1, SYT16, WDR7, ZBTB20, SLC25A24, NTMT1, NETO1, AKAP6, CSNK1A1L, EVA1C, SEMA6A, SALL3, BLK, RPS6KA2, ABHD2, HTR2A, TNNT3, IL6R, SNX13, SLC40A1, RBMS1, UBAP2, TPRA1, ABCA1, ANKRD50, PID1, POU5F1, ANKRD33, CLEC17A, HAS2, EXD3, CNIH3, CTSB, TMTC2, C11orf65, IL12B, WFDC2, TFEC, COL27A1, SPRY1, STX18, PTBP2, CDH12, DLC1, CD34, SORCS3, SPINK5, ING3, REEP3, SCN8A, PKN2, HAAO, TSPAN11, SPNS3, PLD5, SPRED2, TSPAN15, HIVEP2, METAP1, FERMT1, PRKCZ, PCDH17, PCDH9, TRPS1, TNS3, TACR3, RNF6, DENND5B, MGRN1, BTNL8, RHBDD2, NRXN2, GADD45G, EPSTI1, LRP1B, SLC34A1, KCNU1, PSKH1, TDRD5, CAT, APOC1, SYNE1, GTPBP4, BHLHE40, POC5, GCNT1, RCN1, PRKG2, RMND5A, CGRRF1, MMP10, ADGRE3, PDHA2, CDYL2, PEX10, IGF2BP2, DSCAM, USP10, ACAD11, UBE2J1, KIF4B, NABP1, MAX, REV3L, GDI2, POU2AF2, PPP2R5C, CCDC175, COLEC12, NXPH1, CARD10, CHD7, PRDM8, PLEC, DISP1, TFAP2C, CXADR, MOB3B, DMRT2, DGKB, EIF3B, SNX9, GRID1, PXK, STK3, WDR11, RAC2, NLRC4, ZNF837, ATOH1, GPAT3, NLRP2, GYPC, MKRN3, LRRN2, AP3D1, HLA-DRB1, MBNL1, CECR2, SLC2A6, TNIP1, OR11H4, RASGRF1, B3GNT2, NPHS2, RRAGC, NAALADL2, UGT2B11, UVRAG, CORIN, CD151, KCTD12, ZFPM1, SLAIN1, HHEX, SLC29A3, COX7C, ANTXR2, GYPB, PAH, DLG4, ATP2B2, C12orf75, KDM4C, DAB2, SCARB2, IL15RA, PDE8A, SLC9A4, TMEM182, GRAMD2B, C12orf42, ISX, ZNF407, CRYBB2, ADAMTS12, USP6NL, NOBOX, DUS3L, CRNKL1, U2SURP, NRG3, DCPS, HLX, IRF2, BARD1, SPTLC1, MAF, MAGI2, MICA, LIMS1, EIF2B5, MYT1L, BRD1, ATXN7L3B, TMC2, FTMT, NGF, HLA-B, ASGR1, FGF5, ELAVL2, CCL8, IL10RA, UNC5CL, ZNF624, BCAT1, SPATA31D4, CADM1, ARAP2, STAB2, ARHGEF3, BCAS1, GARIN4, CHL1, ACKR1, DDX1, NFATC2, MARCO, PFKFB3, CACNA2D3, ACO1, FHIP1A, RASSF2, DCUN1D5, HBQ1, ZNF263, WAC, GAB4, SIRT2, CCR3, A1BG, EPHX2, XKR3, ADAMTS9, RBFOX1, CTNND2, PLEKHG5, OCEL1, NOAZFP, HLA-DMB, LRRK1, GRAMD1B, FOXF1, LUZP2, PRR5, TSKU, PERM1, MEF2A, PBX4, MAN2A1, MMP13, ANKS3, UBLCP1, TNFRSF9, ADGRB2, AEBP2, PRR15, FGF18, SHISA9, FBN3, DARS1, COL4A4, CPVL, GPR12, KIAA0232, GGTLC1, INTU, FUT8, EDIL3, MLXIPL, GSTM5, PRRC1, CA5A, SLITRK6, COPG2, TIAM1, PSG9, DTD1, VAX2, DCDC2C, CCL23, SULT1C2, BCL2A1, ARID1B, ADAMTS18, EXOC2, EEFSEC, TRIB1, LILRB2, PSMD3, FAT4, MOGAT2, SAV1, TNFRSF11B, BMAL1, CYP24A1, ANKRD30B, BCAS3, GRB10, BCL2L11, WWC1, SETD2, AKIRIN2, LPAR3, AFDN, PON1, AUTS2, ZNF484, MTHFD1L, CD72, TNFSF11, UBE2L3, PDK1, TMEM132C, CXCL8, CCER1, PDHB, PRDM5, CCDC146, CDYL, OSR1, NLRP6, SH3GL3, FSTL4, ADAM12, C17orf67, HLA-DRB5, VPS37C, PLCB4, C10orf90, LINGO2, KIF26B, ADCYAP1, CTNNA3, SIX3, FZD4, SYNPO2L, ABCA6, MTRF1, SMTNL2, HEATR9, SERTAD2, THBS2, LNX2, TP63, C3, ZIC2, TSN, CCL1, GRHL2, C1orf174, LCORL, NAV1, DACT2, CTLA4, HAND2, IL26, PCDH18, SUFU, STEAP1, CST1, WDPCP, RNF144A, CFH, MYO3B, LIN7A, VRK1, BTC, EYS, OPRM1, NGEF, WFDC1, SMOC1, IL36R, SLC44A3, C16orf96, DCST2, SHCBP1, TAC4, TNFRSF10A, PRELP, C7orf25, KSR2, ADA2, TNFSF8, CYLC2, RAPGEF2, CFAP161, ETS1, PTEN, NSMCE2, VAV1, CCDC60, ASTN1, HLA-DQB1, UGGT2, MINAR1, ZSCAN23, TBC1D3F, UBXN2B, TRERF1, PLAC8, PRKCE, EEF2KMT, XPNPEP1, IL7, ZHX2, SLC35D2, HOMER1, ASNS, BRINP3, ABO, SP2, SERPINA1, PRKCA, IKBKB, MAB21L3, MFNG, METTL4, FUT2, MMP8, ST3GAL4, TTC8, KLF2, CAND1, FAM174B, PRKCQ, SLC7A2, LAMC3, SGSM1, TEK, ABAT, GPC5, ZEB1, KLF6, LRRC4C, ZEB2, TLR1, ID2, NPY, AADAC, PLPP1, CREB5, UAP1, NALF1, TRPC6, ANKRD6, PRR16, PEX2, IL1RN, ADGRL1, CNTNAP5, ZNHIT3, TLL1, CMKLR2, BANK1, KIF13A, CXCR5, HDGFL1, GGNBP2, CDCP1, TAGLN3, RCOR3, FAM220A, C6orf15, GDNF, PABPC4L, C2CD3, SOX6, CENPC, MAPDA, MTAP, ARMH4, KIRREL3, COL22A1, PEBP4, CSF1, APIP, APOH, PLTP, POMGNT2, TENM3, ZNF608, TNFSF12, SPINK2, C4orf33, PRMT3, SHH, KLF4, CCR7, LRRC75A, GCKR, WWOX, TAFA5, ZNF423, ST6GAL1, PLPP3, MRTFB, GUCY1A2, DRD1, RALGAPA2, HS3ST3B1, NUB1, SNX18, CXCL1, RMND5B, PSMG2, RUNX3, DKK2, NDUFA12, GRM1, C4orf51, TLE3, SH2B3, SCFD2, MKI67, MRPL39, ENTPD7, CEMIP, LARP4, CNTN6, KANK2, CHD3, HBG2, HGFAC, KIT, ADGRB3, PLEK, PPL, KCNMA1, OBP2B, CCDC190, PPFIA2, FAM241A, ENO4, SLC39A8, ID4, PLEKHM3, TAGLN2, LILRA4, NACA, SOX14, GRK5, PECR, CLK1, MMP3, TENM2, NEDD1, OLIG1, TMEM132D, SCGB2B2, PHB1, DUSP16, KCNJ15, CAMK4, GALR1, SPI1, KIAA0586, PLAUR, QTMAN, ADRB1, ATG4C, IL38, RASGEF1B, SENP6, PRDM14, CDH11, KLKB1, CASP3, HCN1, DUSP15, GIMAP8, CHST9, PSMG1, SMAD9, CTNNA2, CFAP61, MSX2, ZNF516, ROR2, CNTN4, SLC43A2, ZBTB38, MMP27, TIPRL, SLC39A12, ANK1, GOLGA5, RNF144B, RFX2, GPALPP1, S100A7A, MEI4, ST3GAL3, CREM, EPHA4, DYNC2H1, PRKCB, SPDYE5, MAP1LC3B2, ZBTB16, SCUBE1, MYO7A, BRD3, ASIC2, SH3PXD2A, TEX9, KIF3A, FANK1, USH2A, BTBD9, TFF1, PLEKHG6, RANBP3, SLC37A1, BMP6, ATP5MJ, ADGRV1, LIFR, DDX18, SORCS1, TSPAN8, CPN2, CD244, SGCZ, MFSD1, PTPRN2, PITX1, STAMBP, CRPPA, PTS, H1-7, CDH2, SRD5A2, CCL13, ZNF519, CCRL2, FGF21, PLLP, HACD1, KCNMB2, ADAMTS5, KCNC2, LCLAT1, P2RY2, HGSNAT, GCAT, TBC1D22A, CELSR2, FGF23, BACH2, SLAMF1, FLT3, CPNE2, ADARB2, TMEM171, RSL24D1, ATPSCKMT, MED10, CYBRD1, DNAH14, MAML2, PPDPFL, SPOCD1, KLF15, CDK13, MKX, ZNF532, SULF1, SLC9A9, ZNF304, PPP4R2, FAM241B, NHERF1, ZFPM2, MICB, SLC38A4, NRXN1, PUM3, PHF14, MEF2D, SPATA16, PLCG2, IL1R2, LTBR, SHROOM3, SINHCAF, HK2, RSPO3, MFHAS1, ADA, B4GALNT3, QTGAL, PTH2R, ZC3H18, BASP1, LIPI, TAC3, TNFSF10, LRATD1, HGF, SLC35G4, E2F3, FLI1, ROBO1, LGR6, SP4, UGT8, CST5, MRPL36, IGFBP7, SYT1, OBSCN, ZNF704, CCL21, SEMA3C, DAZL, DCC, GLT1D1, CGNL1, TCERG1L, ISCA1, DYRK2, KHDRBS2, ERICH4, CNR1, SLC12A5, AHCYL1, SEC14L1, PIK3CD, MAPK8IP3, GABRB3, CLMN, VTI1A, PRDM4, OR9K2, ZIC4, SOD3, CCDC122, CAST, CTAGE1, N4BP1, RNF32, INSL4, MS4A10, CX3CR1, UBR3, GBE1, ADAMTSL3, SNX21, SGF29, KLF17, ARPP21, CCL11, DMRT1, TRIM63, PCDH10, HSF2, PTPRT, GRIK3, RREB1, SGCG, TMEM114, GRIP1, DHX35, TMPO, RBM19, AMPD3, FBXW10B, NRXN3, CNTN1, FTO, STC1, B3GAT1, CDH18, AMPH, MTHFS, CDH8, TTLL10, EMP3, CCL28, ELK3, SEMA4D, CARD18, DIRAS2, KCMF1, DPP6, N4BP2, EXOC6, TMEM135, KHDRBS3, FOXF2, SLITRK1, KIF6, KCTD6, ZNF569, DOK4, C8orf34, HLA-DQA1, PRRX2, ATP8B1, HORMAD2, PARD3, LGALS3BP, RAD51AP2, NOL4, ADAMTS1, ZNF804B, CCND3, DNAH8, OLFM3, CIC, TRIM36, DTWD2, PADI4, FLACC1, ZNF398, PRDM16, DST, DIPK2A, NFE2L3, EGLN3, AGAP1, ANKFN1, PRKN, GLIS3, MCF2L, CPA6, KNG1, HLA-C, FLRT2, MBL2, SLC30A8, CHLSN, ING5, FRG1, NAF1, PCSK5, COLEC10, PRLR, DNER, TMEM123, UFM1, GCH1, HELZ, CETP, L2HGDH, NT5E, SLC22A5, COXFA4, ARAP3, TUBA3E, CEP170, IL7R, RNGTT, TXNL4B, MED12L, CA12, OPCML, FYCO1, SPRR2F, PRKAR1B, ZFP36L1, TREML2, PRDM13, MYO16, DLGAP1, ST6GAL2, EPB41L2, FTH1, AMY1C, TTPAL, LRRIQ1, NOP58, HLA-DRA, NFE2, GRXCR1, ASB3, SPPL3, PDX1, DLG2, NUDT12, CD6, FGF9, SBK1, LTA4H, BAIAP2L1, DUSP10, SLC22A4, FBLN1, TNIK, ANO2, PPARGC1A, NXPE4, CSMD1, NOTCH4, P2RY1, MYH3, MEF2C, LMO3, SNTG1, TAFA2, LPA, KCTD1, GREM2, NDN, DSC1, NCR1, MAL2, FAM78B, COG5, CFAP299, TMPRSS11E, BACE2, TNXB, TRIM15, OR10H5, LNPK, RNASE4, GOLM1, ARID1A, CCL20, FBXL17, CDC73, SPTLC3, SGSM2, SULF2, RPN1, ATP10B, PCDH7, B4GALT1, TGFB1, SDAD1, RAB2A, PLEKHF2, CBLN2, CD276, ZNF497, LMO4, FAS, AHNAK, SMAD6, LMAN2, CCDC66, PDE4D, NT5DC3, PTPRD, TBC1D26, FCN1, CFAP20DC, CCR2, PAPOLA, HNF4A, STIM2, SDK1, PPP1R3B, LYZL1, TBX15, CD274, MAFB, RPS26, LDLRAD2, IL33, ESRRG, RPH3A, XRCC2, UNC5D, FHIT, PITX2, TSHZ2, TSNARE1, CH25H, ZC3H3, KAZN, PCIF1, SCG2, CCL3, ART3, PTPN1, TERT, LRPPRC, DNM3, KCNQ1, IRX4, CUX2, NUDT6, GAP43, TFCP2L1, ADAMTSL1, DNAJC13, CDH20, LY9, SAMD12, TNFSF14, SLC35H1, EYA1, LTF, TRMO, RIC1, TRAF3, CLSTN2, C8A, RHOJ, PLD1, ARHGAP42, POLR2F, FCHSD2, RBPJ, SLC24A4, RAC1, ROBO2, CIDEA, CLEC4M, IL10, SUMF1, RAD18, RNLS, MMP16, SGK1, RPH3AL, PPP6R2, DOCK8, JMJD1C, RPL9, TIGD4, HTR1B, CXCL5, NBPF12, FNDC3B, POLR1A, JADE2, S1PR1, PKIG, GYPA, CCNG1, NKAIN2, HS3ST4, ZNF462, PPARGC1B, MOCS1, LAX1, PAX7, MYH15, KRT85, ADRA1A, CTPS1, PALMD, ZNF333, ACOXL, GALNT18, MEIS1, MMP20, ANKRD62, SLC39A13, CNBD1, POM121L12, ZBTB7C, BLID, RAD51B, NECTIN1, SLC28A3, RUNX1, SEC24D, PBX3, ABCA13, IGFBP3, OR52K2, CCDC59, COL24A1, POMZP3, CUX1, RANBP3L, PPEF2, HES1, TCF21, TGFA, LDLRAD3, CTSL, ZNF80, CSGALNACT1, CD40, SLC6A6, CENPF, USP25, ZFP64, PTPRS, KIF9, ROPN1, EIPR1, GALC, MYRIP, FOXB1, VGLL4, NTRK3, ATXN2, LPP, PBK, RAD17, CCL2, ELAVL1, MUC22, FAM76B, TPCN2, LGALS3, ADGRL2, EFNB2, MRPL14, NOP56, PPP4R4, SLC46A3, EFCAB5, GRK6, RAB7A, SLC16A9, SOX5, STK32A, C16orf95, APBB2, NFATC1, B4GALNT2, DUSP6, KIF1A, PIP4P1, IFNA1, ATP23, GPM6A, FUT3, BCKDHB, SVIL, SNX30, PCSK1, MMD, NOD1, KCNJ10, TRIB2, MACROD2, SMIM21, ARK2N, CCDC63, RBM17, RAPGEF4, ERG, PLG, XKR4, TET2, NOLC1, SLC38A2, HMCN2, POU3F3, RMDN2, FCGR3B, WDR88, AMOTL1, KCNJ6, RGS17

Column: Table_2.XLSX-Sheet15-Unnamed_3; Table_2.XLSX-Sheet16-Unnamed_29; Table_2.XLSX-Sheet17-Unnamed_3
Genes (6): CCL19, IL22RA1, TSLP, CDCP1, FGF23, KITLG

Column: Table_2.XLSX-Sheet18-Supplementary_Table_7_Genes_Associated_with_Protein_via_Mendelian_Randomization_and_FUMA_SNP2GENE_Analysis_SIHL; Table_2.XLSX-Sheet18-Unnamed_9
Genes (60): PLAUR, LY75, ABHD2, ZNF398, LY75-CD302, MESD, KIAA0586, TMEM258, ANKFN1, MYRF, BMAL1, PSKH1, ROBO2, TNNT3, DAZL, WWP1, ABCA1, ZNF333, HLA-DQA1, ABAT, CEMIP, WFDC2, VMA12, CCDC66, TNFSF8, SNRK, ST3GAL4, CIDEA, RMDN1, MAPDA, CCR7, CDCP1, SARM1, OPCML, TENM3, COL22A1, SGSM1, CD151, DRG1, CSF1, ANO10, WWOX, CHST9, PRKN, C12orf75, PRMT3, ADGRV1, QTGAL, UBAP2, DCPS, ENO4, SORCS1, DISP1, VTN, ACKR1, ATXN2, LRRC75A, EIF4ENIF1, SCFD2, PON1

Column: Table_2.XLSX-Sheet19-Supplementary_Table_8_Mendelian_Randomization-derived_SIHL-associated_Proteins_SNPs_Mapped_Genes_Summary
Genes (63): PON1, CD274, DPEP2, LILRB2, NUTF2, NFATC3, FEN1, PLA2G15, CENPT, NRN1L, DPEP3, ZNF335, TMEM258, DUS2, LY75-CD302, SLC12A4, CXCL1, LCMT2, MYRF, CTRL, LCAT, TSNAXIP1, ACKR1, PARD6A, HERPUD1, PLAUR, PCIF1, ENKD1, TP53BP1, CTSA, FADS1, DCPS, CDCP1, CHST9, CADM3, PLTP, PSKH1, C16orf86, CAMK2G, TUBGCP4, CTCF, SLC7A6, ASGR1, PLAU, LY75, THAP11, MAPDA, CADM4, ST3GAL4, GFOD2, PLA2R1, RANBP10, FADS2, ACD, CETP, DDX28, CARMIL2, FRMD5, LILRA5, ESRP2, ABCA1, PSMB10, EDC4

Column: Table_2.XLSX-Sheet19-Unnamed_1
Genes (64): CETP, LY75-CD302, MAPDA, RANBP10, THAP11, PLA2G15, TP53BP1, DDX28, LCMT2, TSNAXIP1, CDCP1, PLA2R1, DPEP2, LILRB2, C16orf86, ESRP2, SLC12A4, ABCA1, LILRA3, PLAU, CXCL1, CTCF, PLTP, CADM4, CAMK2G, CTRL, FADS2, PON1, PSKH1, FRMD5, GFOD2, FEN1, CARMIL2, CTSA, EDC4, ACKR1, LILRA5, LY75, MYRF, NRN1L, TMEM258, DCPS, ASGR1, PSMB10, FADS1, LCAT, DPEP3, CADM3, NUTF2, NFATC3, HERPUD1, ST3GAL4, ENKD1, TUBGCP4, CENPT, PCIF1, PLAUR, CD274, PARD6A, CHST9, SLC7A6, DUS2, ZNF335, ACD

Column: Table_2.XLSX-Sheet19-Unnamed_7
Genes (65): NUTF2, FADS2, NRN1L, FNDC3A, CAMK2G, ZNF335, CTCF, FRMD5, GFOD2, LCMT2, LILRB2, RANBP10, HERPUD1, TSNAXIP1, LCAT, CENPT, SLC7A6, LY75-CD302, ASGR1, PARD6A, PLAUR, DPEP3, LILRA5, PLA2R1, PLTP, MYRF, CHST9, PON1, TMEM258, EDC4, PSMB10, ST3GAL4, CETP, ACKR1, DUS2, DDX28, LILRA3, PSKH1, PLAU, CTRL, FADS1, TUBGCP4, ABCA1, CDCP1, CTSA, PCIF1, ENKD1, CARMIL2, MAPDA, DCPS, ESRP2, PLA2G15, NFATC3, FEN1, CADM4, LY75, CXCL1, C16orf86, CD274, ACD, THAP11, TP53BP1, DPEP2, SLC12A4, CADM3
